Paper: PMC13724446
Source: Rummagene, which extracts columns of genes from supplementary tables. Genes are given as human symbols even where the study used another organism, and not in the table's order.

Column: Table3.xlsx-Sheet1-Unnamed_2; Table4.xlsx-Table_S3-Unnamed_2
Genes (337): ZCCHC7, KCNJ1, THYN1, TH, HECW2, EMP3, WASHC3, POFUT3, NOSTRIN, TMEM74, USF2, CRLF3, VAMP3, TGIF2LY, ERGIC3, CFAP36, SORBS1, MAPK8IP2, MPRIP, SRP19, ANKHD1, ANKRD54, MAK16, SHARPIN, SRP9, GLCE, TAF7L, HSPA6, DBNL, ITPKB, MAL2, FGD2, TCL1A, NABP1, SNX21, CRYL1, NENF, NABP2, SSB, PNMA2, TCP1, YBX2, PRR30, NUDT16, SLC6A15, METTL21C, FAM234B, SSBP1, MLIP, ARRB2, AKT1, KIR2DL1, EIF3D, DIMT1, TPD52, PSRC1, H1-10, NUMA1, SUGT1, KDM3A, POLB, BCHE, H1-2, PPP1R16B, RBMS3, H1-5, ASAP3, RBM39, CLPP, PPP1R3F, FKBP15, PAGE1, PTRH2, KRT83, KCNAB2, DNAJB11, MFGE8, CASK, COL9A3, ATP5PF, PPP1R1C, ACAP1, ASB15, LASP1, TMA16, MDM4, CRCP, TMX1, CALML6, GGT5, HINT2, LMNA, SFN, ANKRD13D, PDIA5, KIFC3, HOOK2, SPINT2, HSPA4, FGD3, GNPTAB, CRYBG2, BICDL2, FLNB, PHC1, ERV3-1, FUBP1, XAGE3, HNRNPUL1, PCBP3, OLIG2, ATP6V1C2, YWHAQ, YAP1, TFAP2A, GPR85, LIPT1, CHST10, PNMT, SESTD1, TSBP1, SFMBT2, RPL22, IFT25, BIN1, HCN1, AK5, TTC39A, ACOT12, EDC4, MAP1LC3B, CSTF2, RND3, ASNSD1, ARL2BP, THUMPD1, CTDP1, TYR, H1-3, STX7, RBMX, EPB41L2, GLRX2, EDIL3, PPP1R1A, FCGR3A, YIPF3, NPFF, ATP4B, NMD3, CASQ2, THAP8, UBE2E2, PIP4K2B, MPG, SNX12, EDARADD, KLHL1, TCP11L1, RRAD, MYT1L, GLO1, SCAF4, CHST2, B4GALT3, SNRPA, MXI1, KLHL40, UBE2J1, TAS2R20, WDR62, UPP2, DCX, KCTD17, CAVIN3, GORASP1, PDE1B, SRPK2, OTUD5, EPN1, CCDC40, CDC42, SUDS3, RRAS, EIF2B2, NAPG, P2RX4, YRDC, FARSB, SDCBP, TNFSF9, SYT12, APOBEC3C, MIOX, CCDC124, PHB2, TPD52L2, MAP2, CDC25B, UNG, VASP, NT5C2, GDI1, GAS2L1, TMEM222, BACH1, ANXA3, AP1B1, CIRBP, RASAL3, ACADVL, CYB561D2, LDB2, KIR3DS1, YPEL5, CRAT, PSMB6, LCN1, KHSRP, PELO, CALCOCO1, POTEB, RAD52, TMEM190, REEP5, UAP1, TMPRSS2, DNAJA3, DESI1, TMEM44, FABP5, B3GNT3, TTC1, DPPA3, MRAS, TEX264, ZDHHC5, INPP5D, PCBD1, OLA1, IFNG, CABS1, HSCB, TPK1, NDEL1, CRYZ, NACC1, ATP1B2, HEXIM1, RNH1, ERCC6L2, CD207, VEGFA, MRPS10, SLC39A10, XPA, TXN2, OPLAH, AHCYL1, EIF4A2, TBCA, ELOB, GNG11, MTHFR, RAB10, EID3, MYLK2, PNMA5, DLG4, CPNE2, FDPS, CLEC9A, COL21A1, WWP2, NEU1, EXOC7, NUP133, RALA, WBP11, GAR1, CPEB3, CFAP68, AFF4, BMERB1, TMOD2, NUDCD1, METTL22, ZNF655, SPRYD4, POTEG, STARD4, EMP2, CUTA, KIZ, TMOD1, DMC1, ZNF79, APOOL, PTGES3, CAMK1G, ANKRD49, KCTD9, MSRB2, ECH1, ATP1B3, NME4, MICOS13, PIP4P1, CSDE1, SPIN2B, NDOR1, SCOC, SCD, MAP4K3, POTEE, QPRT, SYTL1, PSMD4, TNFAIP8, YARS1, FDFT1, AIFM1, RTL8A, HSPA2, DLGAP1, FAM131B, CAPRIN1, RND2, DNAJC7, IL1RN, VWA8, ENPP3, DPH5, CLEC1A, SSH3, EIF4B, CSF2RA

Column: Table4.xlsx-Table_S4-Table_S4_Panel_of_thyroid_proteins_identity_against_SARS-CoV2_Spike_protein
Genes (9): IYD, DUOX2, TG, DIO2, DIO1, DIO3, SLC5A5, TSHR, TPO
